Gene lists read by software from the paper's tables and supplementary files (Rummagene). Names were converted to human gene symbols, whatever the organism studied; row order is not kept.

Genes (11): F9, F7, F12, F5, F2, F10, F8, F3, ATP5PF, MAMLD1, F11
Column: v1.xml-Table_2-Formulation; v1.xml-Table_4-Formulation

Paper: PMC5650506
